Paper: PMC12255380
Gene lists read by software from the paper's tables and supplementary files (Rummagene). Names were converted to human gene symbols, whatever the organism studied; row order is not kept.

Column: LARY-135-2702.nxml-TABLE_2-Nerve
Genes (5): NPY, TAC3, PNN, TFF2, AEN
